Paper: PMC7378638
Gene lists read by software from the paper's tables and supplementary files (Rummagene). Names were converted to human gene symbols, whatever the organism studied; row order is not kept.

Column: ijbsv16p2308.nxml--Receptor
Caption: Table **2**  The steroidal and nonsteroidal agonist and antagonist for the bile acid receptorsFXRVDRPXRCARTGR5S1PR2CHMR2FATP5
Genes (6): GPBAR1, NR1H4, NR1I2, S1PR2, SLC27A5, VDR
